Source: Rummagene, which extracts columns of genes from supplementary tables. Genes are given as human symbols even where the study used another organism, and not in the table's order.

Genes (18): PCNA, MCM2, MCM3, DNA2, POLA1, MCM6, POLD1, POLD3, POLE, RNASEH2C, POLA2, RFC1, POLD2, LIG1, RNASEH2A, POLE2, POLE3, RNASEH2B
Column: pone.0110548.s003.xlsx-S9-Unnamed_6
Caption: reads, a total of 306.73 million high-quality sequences (94.73%) were obtained (Table S1 in **File S1**)  Tables S1–S11. Table S1, Statistics for P. clarkii sequencing data. Table S2, Summary of BLASTX search results for the P. clarkii transcriptome. Table S3, Number of transcripts (genes) for each KEGG functional group. Table S4, Annotation and FPKM values for transcripts with ORFs in 4 tissue types. Table S5, Annotation and FPKM values of transcripts without ORFs in 4 tissue types. Table S6, Transcripts identified in the fatty acid metabolism pathway (ko00071) and differential expression analysis between the hepatopancreas and muscle tissue. Table S7, Transcripts identified in the peroxisome pathway (ko04146) and differential expression analysis between the hepatopancreas and muscle tissue. Table S8, Transcripts identified in the insect hormone biosynthesis pathway (ko00981). Table S9, Transcripts identified in the DNA replication pathway (ko03030) and differential expression analysis between the ovary and the hepatopancreas and between the testis and the hepatopancreas. Table S10, Transcripts encoding vitellogenin and the vitellogenin receptor identified from the P. clarkii transcriptome. Table S11, Information on the 20 transcript sequences selected for RT-PCR.(XLSX)  Click here for additional data file

Paper: PMC4206422
